Paper: PMC8777008
Gene lists read by software from the paper's tables and supplementary files (Rummagene). Names were converted to human gene symbols, whatever the organism studied; row order is not kept.

Column: fendo-12-818499.nxml--Receptor
Caption: their native agonists, binding G protein type, and expression in different bone cells ( **Table 1**)  Distribution and characteristics of P2 receptors in boneP2Y1P2Y2P2Y4P2Y6P2Y11P2Y12P2Y13P2Y14
Genes (7): P2RY2, P2RY4, P2RY13, P2RY14, P2RY1, P2RY6, P2RY12
